Paper: PMC9291219
Source: Rummagene, which extracts columns of genes from supplementary tables. Genes are given as human symbols even where the study used another organism, and not in the table's order.

Column: Table_3.XLSX-Hoja1-Gene
Caption: polymorphisms (SNP) were identified in 19 AD associated genes in the degu genome [see **Supplementary Table 3**]  AD, DNA repair and diabetes related genes with missense variants. Extraction of variant information from vcf file of AD, DNA repair and diabetes related genes that contain missense variants in the evaluated animals compared to the O. degus reference genome (GCA_000260255.1)  Click here for additional data file
Genes (12): ABO, APOC1, APOE, EPHA1, GRN, IAPP, IGF1, MAPT, P2RX7, TERT, TLR9, WRN
